Source: Rummagene, which extracts columns of genes from supplementary tables. Genes are given as human symbols even where the study used another organism, and not in the table's order.

Genes (5): SLC4A1, ERMAP, ELANE, QPCT, NR3C2
Column: main.nxml--Unnamed_0
Caption: and the total net ECEs outflow of each region. For the sake of brevity, **Table 6**  Net ECEs transfer in China's inter-regional trade (unit: million tons)NEJJNCECSCMRNWSW

Paper: PMC9468404
